Paper: PMC3530480
Gene lists read by software from the paper's tables and supplementary files (Rummagene). Names were converted to human gene symbols, whatever the organism studied; row order is not kept.

Column: pone.0052513.s003.doc-0-Gene_symbol
Caption: was completed by genes checked by qRT-PCR that also showed LIMMA p-values < 0.05 (**Table S1**)  Up-regulated genes induced by CAV2 vector in skin-migrated DC subsets.(DOC)  Click here for additional data file
Genes (176): IL27, RNF19B, IRF3, CKAP2L, ZNFX1, PSORS1C2, TNFAIP8, XRN2, LMNA, SAMD9, ANPEP, TACC3, DNAJC7, IFIH1, RAD54L, BIRC5, RBMS1, CFLAR, PDGFRL, SP110, MAT2B, CXCR3, GBP3, LGALS13, ABTB2, ASF1B, TTK, CTSV, NCAPH, CDKN2AIP, LAYN, JAG1, CMTR2, PARP9, PML, TXNIP, CKS1B, RGCC, TRIM26, TRIM34, TBC1D8B, EIF2AK2, OGFR, GNLY, WARS1, VCPIP1, SKA1, PLAUR, NFE2L3, ACADM, GCG, EIF4E, HMGB2, DLGAP5, NCAPG, ATXN3, AP1AR, PLK3, PLK2, IFI35, NAMPT, CENPE, AURKB, ISG15, STAT1, MARCKSL1, PELI1, PARP10, TNFSF13B, EDN1, PSMF1, KCNN3, EPSTI1, STK17A, CD8B, CYP51A1, ZC3HAV1, CCL4, SDC4, CDCA5, UBE2C, TIFA, CCNB2, STAT2, IL6, DBR1, TP53INP2, PARP14, NDC80, ADAR, CIT, GBP5, TTF2, ATAD1, MIA3, CD80, RNF114, PARP12, UBE2J1, ATXN1, ESPL1, COX7A1, RNF213, XAF1, TIMMDC1, MBP, INPP5B, UBA7, GTF2E1, USP25, CKS2, CD200, CCND3, CASP5, ALOX5AP, GSR, HSPA1A, SLAMF7, SGMS2, OAS2, FLT1, GCLC, CXCL10, ETS2, DNAJC13, CFB, SMAD1, TRAFD1, PPP1R1A, GM2A, RBBP6, ATF3, MX2, PNPT1, MYCBP, DCK, SERTAD1, FBXO33, PRDX1, IGSF8, KCNJ2, PCLAF, LAT, NEK2, MOV10, TOM1L1, PRDM1, CYSTM1, LGALS3BP, KCNK1, SHISA5, SPSB1, PCGF5, IFI44, TRIM5, IFITM1, AURKA, DAXX, CDK20, CDCA8, FOXS1, KIF2C, BUB1, RDM1, POC1A, TOR1AIP2, AQP4, DHX29, CRYBB3, TNF, TCEAL1, PIM2, PTGR1, CCL5, AIDA, DKK3

Column: pone.0052513.s004.doc-0-Gene_symbol
Caption: genes checked by qRT-PCR that also showed LIMMA p-values < 0.05 (Table S1 and **S2**)  Down-modulated genes by CAV2 vector in skin-migrated DC subsets.(DOC)  Click here for additional data file
Genes (22): PFN2, CAT, ANP32A, CD14, SNX20, MBD4, ST3GAL2, SLC5A1, TSPAN15, MOXD1, SAMHD1, CPPED1, VPS52, PDXP, WNT2B, VWA1, RAB7B, FBRSL1, SLC2A4, ARHGAP30, MAGEF1, MYLK
